Paper: PMC8812863
Gene lists read by software from the paper's tables and supplementary files (Rummagene). Names were converted to human gene symbols, whatever the organism studied; row order is not kept.

Column: pgen.1009564.s019.docx-1-OR_name
Caption: Submitted filename: response_letter.docx  Click here for additional data file
Genes (5): OR1A1 OR4D6 OR51B2 OR5A1 OR7D4
